Source: Rummagene, which extracts columns of genes from supplementary tables. Genes are given as human symbols even where the study used another organism, and not in the table's order.

Genes (42): CASP8, CD14, CD209, CD19, CD4, AIRE, CAMTA1, DSE, CXCR5, EGF, ASAP1, FPR1, FOXP3, CCL11, CCL2, CXCL13, BCL2, CD163, CD8A, CXCL9, GBP2, CTLA4, CLEC7A, CD3E, CXCL10, CX3CL1, GBP5, FCGR1A, CCL13, GBP1, BPI, CCL19, GATA3, CCL3, CCR7, FASLG, CCL5, CCL4, CD274, CCL22, AREG, BMP6
Column: pntd.0012812.s003.pdf-0-Unnamed_0

Genes (46): GBP2, CD163, CX3CL1, CCL13, CAMTA1, CXCL9, FCGR1A, CCL3, CCL5, CASP8, CD19, CCR7, CXCL13, FASLG, GZMA, GBP1, GBP5, FPR1, CD8A, CXCL10, CLEC7A, AIRE, CD209, ASAP1, CCL4, CCL2, BCL2, BPI, GNLY, CCL11, DSE, HCK, FOXP3, GZMB, CCL19, CD4, CTLA4, CD274, GATA3, EGF, CXCR5, BMP6, CD3E, AREG, CD14, CCL22
Column: pntd.0012812.s004.pdf-0-Unnamed_0

Genes (10): TNIP1, CTLA4, CD14, NLRP1, CXCL13, IFIT5, MRC2, IFI6, OAS1, CX3CL1
Column: pntd.0012812.s005.pdf-0-Genes

Genes (19): CCL3, GBP2, CD4, SPP1, GBP5, CD14, IL4, TAP1, GZMA, CASP8, CLEC7A, IFI35, GBP1, IFI6, STAT2, CCL19, CXCL10, IFITM3, MMP9
Column: pntd.0012812.s006.pdf-0-Genes

Paper: PMC11918365
